Paper: PMC6523505
Gene lists read by software from the paper's tables and supplementary files (Rummagene). Names were converted to human gene symbols, whatever the organism studied; row order is not kept.

Column: biomolecules-09-00124.nxml--RTK_Targets
Caption: (±3.29) kcal/mol and −41.88 (±4.83) kcal/mol was found for compounds Z88 and Z21, respectively (**Table 1**)  Total binding free energy of top four hits in complex with respective kinase targets computed by the AMBER molecular mechanics–generalized Born surface area (MM-GBSA) method (kcal/mol). EGFR: epidermal growth factor receptor; FGFR(1,2,4): fibroblast growth factor receptor 1, 2, 4; VEGFR1: vascular endothelial growth factor receptor 1; IGF1R: insulin-like growth factor 1 receptor; TrkA: tropomyosin receptor kinase AEGFRZ21FGFR1FGFR2FGFR4VEGFR1ERBB2IGF1RTrkA
Genes (7): EGFR, ERBB2, FGFR1, FGFR2, FGFR4, FLT1, IGF1R
